Paper: PMC3955874 (part 2 of 3)
Gene lists read by software from the paper's tables and supplementary files (Rummagene). Names were converted to human gene symbols, whatever the organism studied; row order is not kept.

Column: Data_Sheet1.XLSX-Sheet1-il2
Caption: Click here for additional data file
Genes (483): A1BG A2M ABCB1 ACACB ACHE ADAD1 ADCY10 ADCYAP1 AFP AKT1 ARHGEF7 ATG101 ATIC ATL2 B2M B3GAT1 BAG1 BANF1 BATF3 BCL10 BCL2 BCL2L1 BCL2L11 BLCAP BOC BTK BTLA CABIN1 CARD11 CBLB CCL1 CCL11 CCL13 CCL17 CCL19 CCL2 CCL21 CCL22 CCL4 CCL5 CCNA1 CCNA2 CCND2 CCND3 CCR3 CCR4 CCR5 CCR6 CCR7 CD101 CD14 CD19 CD1D CD2 CD226 CD244 CD247 CD27 CD274 CD276 CD28 CD33 CD38 CD3D CD3E CD3G CD4 CD40 CD40LG CD44 CD48 CD5 CD53 CD58 CD6 CD68 CD69 CD7 CD70 CD72 CD79A CD80 CD83 CD86 CD8A CD8B CDC34 CDC5L CDK1 CDKL2 CHRM1 CISH CNR1 CNTN5 CR2 CREB1 CREM CRH CSF1 CSF1R CSF2 CSF3 CSRNP1 CTLA4 CTXN2 CX3CR1 CXCL8 CXCL9 CXCR3 CXCR4 CXCR6 CYP1A1 CYP1A2 DGKA DKC1 DOK2 DPP4 DSTN DUSP2 DUSP5 EBI3 ECM1 EDN1 EFNA1 EGR1 EGR2 EGR3 EOMES EPCAM EPOR ERG ERVW-1 ETS1 FAS FASLG FCER1G FCER2 FKBP1A FOS FOSL1 FOXK2 FOXO3 FOXP3 FYN GAB2 GABRQ GATA3 GFI1 GLIS2 GNLY GRB10 GRB2 GYPB GYPE GZMA GZMB GZMH GZMK GZMM HDAC9 HEMGN HERPUD1 HLA-A HLA-DPB1 HRAS HRG HSH2D HSPG2 ICAM1 ICOS ICOSLG IDO1 IFNA1 IFNA2 IFNAR2 IFNB1 IFNG IFNGR1 IKZF1 IKZF3 IL10 IL12A IL12B IL12RB1 IL12RB2 IL13 IL13RA1 IL13RA2 IL15 IL15RA IL16 IL17A IL17F IL18 IL1A IL1B IL1R1 IL1RN IL21 IL21R IL22 IL23A IL27 IL27RA IL2RA IL2RB IL2RG IL3 IL3RA IL4 IL4R IL5 IL5RA IL6 IL6R IL6ST IL7 IL7R IL9 IL9R ILF2 ILF3 INS IRF1 IRF4 IRS1 IRS2 IRX2 ITGA1 ITGA4 ITGAE ITGAL ITGAM ITGAX ITGB1 ITGB2 ITK JAK1 JAK2 JAK3 JCHAIN JUN JUNB KCNIP2 KIR2DL1 KIR2DL2 KIR2DL3 KIR2DL4 KIR2DS4 KIR3DL1 KIR3DL2 KIR3DL3 KIT KITLG KLHL27 KLRB1 KLRC1 KLRC2 KLRD1 KLRK1 KRAS LAG3 LAMP1 LAT LATS1 LATS2 LAX1 LCK LCP2 LCT LIF LIME1 LPL LY75 MAF MAGEA3 MALT1 MAP2K1 MAP3K8 MAP4K1 MAPK1 MAPK11 MAPK14 MAPK3 MAPK8 MAPK9 MBP MDFIC MICA MLANA MLN MMP10 MOG MS4A1 MT2A MTDH MTOR MUC1 MUSK MX1 MYB MYC MYD88 NAAA NAB2 NCAM1 NCOR2 NCR1 NCR2 NCR3 NELFCD NFAT5 NFATC1 NFATC2 NFATC3 NFATC4 NFKB1 NFKB2 NGFR NLRP1 NOB1 NRAS OAT P2RX7 PABPC4 PAF1 PAG1 PDCD1 PDCD1LG2 PDIA3 PGM3 PHB2 PHF11 PHIP PIK3CA PIK3R1 PIM1 PIM2 PIM3 PLCG1 PMEL POLR3C POMC PPARG PPIA PPP3CA PPP3CB PPP3CC PPP3R1 PPP3R2 PRDM1 PRF1 PRKAA2 PRKAR2B PRKCA PRKCB PRKCE PRKCZ PRL PTGES3 PTHLH PTK2B PTPN11 PTPN3 PTPN6 PTPN7 PTPRC QPCT RAB5B RAF1 RAG1 RAG2 REL RELA RGMA RNF128 RORC RPS3 RPS6KB1 S100B SAA1 SAG SATB1 SCD5 SDK2 SELL SERPINF1 SETBP1 SGMS1 SH2D1A SH2D2A SHC1 SIT1 SLAMF1 SLC35B2 SLC3A2 SLC5A8 SMARCA2 SMARCA5 SMPD1 SNRPN SOCS1 SOCS3 SOS1 SPINK1 SPN SRC STAM STAM2 STAT1 STAT3 STAT4 STAT5A STAT5B STAT6 SUPT7L SYK TAC1 TAOK2 TBX21 TCEAL1 TCF7 TCHH TCN1 TEC TERT TFR2 TFRC TGFB1 TGFB2 TGFBI TGM4 THEMIS THY1 TLR1 TLR2 TLR4 TMCC1 TMEFF1 TMEM132D TNF TNFRSF13B TNFRSF13C TNFRSF18 TNFRSF1A TNFRSF1B TNFRSF4 TNFRSF8 TNFRSF9 TNFSF13 TNFSF18 TNFSF4 TNFSF9 TNR TOB1 TONSL TRA TRAT1 TRIM52 TSC22D3 TSLP TSPYL2 TTC9B TXK TXLNA TYK2 UBASH3B UGCG UTP3 VAV1 VCAM1 VIL1 VIM VIP VTCN1 XBP1 XCL1 XRCC5 XRCC6 ZAP70 ZEB1 ZHX1 ZHX2

Column: Data_Sheet1.XLSX-Sheet1-leptin
Caption: Click here for additional data file
Genes (487): A2M ABCA1 ABCA4 ABCG5 ABCG8 ACACA ACACB ACAT1 ACSL1 ACSL3 ACSL4 ACSL5 ACSL6 ADIPOQ ADIPOR1 ADIPOR2 ADRA1B ADRA1D ADRA2A ADRB1 ADRB2 ADRB3 AGPAT2 AGRP AGT AKT1 AKT2 ALB ALPI ALPL ANG ANGPT2 ANGPTL3 ANGPTL4 APLN APOB APOC1 APOC3 APOE APOM APPL1 AQP1 ARNT ASB4 ASIP ASPM ATF4 ATG16L1 ATG5 ATIC ATP10A ATRN BBS10 BBS2 BBS4 BBS5 BBS7 BBS9 BCL2 BDNF BGLAP BIRC5 BSCL2 BSG BSX BTG3 C10orf90 C1D C1QTNF2 C1QTNF3 C1QTNF7 C3AR1 C5AR2 CA10 CAMKK2 CAPN10 CAPRIN2 CARTPT CASP1 CAVIN1 CCK CCKAR CCL2 CCN2 CCND1 CD19 CD36 CD4 CD40 CD69 CD74 CD93 CDH1 CDK5 CEBPB CFD CFL2 CGA CHRM3 CISH CLU CNR1 CNR2 CNTF CNTFR COL1A1 COL1A2 COL3A1 COMMD7 CORT CPE CPT1A CPT1B CPT1C CREB1 CREB3 CREB3L3 CREB3L4 CREBL2 CRH CRHR1 CRHR2 CRP CRTC1 CRTC2 CRTC3 CRY1 CRYBB1 CSF1 CSN2 CWC15 CXCL8 CYBC1 CYP19A1 CYP2E1 DDX41 DEFA4 DGAT1 DGAT2 DLK1 DST ECE1 EDN1 EGR1 ELOVL3 ELOVL6 ENO2 EPHB6 EPHX2 ESR1 EXOSC4 EZR F3 FABP2 FABP4 FADS2 FANCB FASN FBN1 FEZF1 FFAR3 FGF19 FGF2 FGF23 FLCN FLII FNIP1 FOS FOXO1 FTO FXN G6PC1 GAL GALP GCG GCK GCKR GHR GHRH GHRHR GHRL GHSR GIP GLB1 GLP1R GNRH1 GNRH2 GNRHR GOT2 GPD1 GPD1L GPD2 GPR101 GPR84 GPR85 GPRC6A GSK3A GYS1 H6PD HAMP HBEGF HBP1 HCRT HCRTR1 HES1 HIF1A HK3 HMGA1 HMGA2 HMGCR HNF1B HSD11B2 HSPB3 HTR2C IAPP IARS1 IFI30 IGF1 IGF2 IGF2BP2 IGFBP1 IGFBP2 IGFBP3 IKBKB IL10 IL18 IL1A IL1B IL1RN IL2RB IL6 IL6ST IL7 INHBB INS INSIG1 INSIG2 INSR IRAK1 IRS1 IRS2 ITGAM ITLN1 JAK1 JAK2 JAK3 JUN KCTD15 KHDRBS1 KISS1 KISS1R KLF10 KLF6 KLF7 KLRB1 LCE1A LCE1B LDLR LDLRAP1 LEPR LEPROT LEPROTL1 LIF LIN9 LIPC LIPE LOX LPIN1 LPL LPO LRP2 MAFA MAPK3 MAT2A MBNL1 MBOAT4 MC1R MC2R MC3R MC4R MC5R MCHR1 MFN2 MICU1 MIF MITF MKKS MLN MMP1 MMP13 MMP2 MPO MRS2 MSTN MT1A MTOR MTTP MUC5B NAB2 NAMPT NBN NCOR2 NEUROD1 NHLH2 NMU NMUR2 NOS1 NOS2 NOS3 NPW NPY NPY1R NPY2R NPY5R NR1H3 NUCB2 NUCLEOLIN OPRD1 OSM PAPPA2 PCK1 PCK2 PCNA PCSK1 PDE3A PDE3B PDX1 PGR PIAS3 PIK3C2A PIK3CA PIK3CB PIK3CD PIK3CG PIK3R1 PIK3R2 PIK3R3 PLIN1 PLIN2 PLSCR1 PLSCR3 PLSCR4 PNPLA2 PNPLA3 PNRC2 POMC PON1 PON2 PON3 POU1F1 POU2F1 PPARA PPARD PPARG PPARGC1A PPARGC1B PPRC1 PPY PRKAA1 PRKAA2 PRKAB1 PRKAG1 PRKAR2A PRL PRLH PRLHR PRLR PROKR2 PROP1 PSMD5 PTER PTGES PTH1R PTHLH PTPN1 PTPN11 PTPN3 PTPRU PTRH1 PYY QRFP QRFPR RAB3IP RARRES2 RBP4 REG3A RETN RPGRIP1L RPS6 RPS6KB1 RRS1 RXRA SAA1 SAA2 SAA4 SAMD3 SAP25 SAT1 SCAP SCD SCD5 SCN10A SDC3 SERPINA12 SERPINE1 SGTB SH2B1 SH2B2 SHBG SIGLEC1 SIGLEC5 SIGLEC6 SIM1 SIRT1 SLC10A2 SLC15A1 SLC25A19 SLC27A1 SLC27A4 SLC2A1 SLC2A2 SLC2A4 SMAD3 SMG1 SNAI1 SOCS1 SOCS2 SOCS3 SOCS6 SOCS7 SOD1 SOD2 SORCS1 SPAG8 SPARC SPATA6 SRD5A2 SREBF1 SREBF2 SSTR3 ST8SIA4 STAR STAT1 STAT3 STAT5A STAT5B STAT6 STK11 STOML3 SYNM TBC1D4 TERT TFAP2B TGM2 TH TIMP1 TLR2 TLR4 TMED9 TNF TNFRSF11A TNFRSF11B TNFRSF25 TNFSF11 TNIP3 TNMD TRARG1 TRH TRPV1 TSHB TSPOAP1 TTC8 TUB TYRP1 UCN UCP1 UCP2 UCP3 VCAM1 VEGFA VGF VIP WDTC1 XBP1 ZFP69 ZGLP1 ZNF408

Column: Data_Sheet1.XLSX-Sheet1-il-3
Caption: Click here for additional data file
Genes (477): ABL1 ACP3 ADA ADCY10 AFF4 AGTR2 AKT1 ALOX15 ALOX5AP AMACR ANG ANKS1A ANPEP ANXA2 ANXA5 ARAF ARHGEF7 ATF1 ATP6V0A2 AUH AVIL BACE2 BAD BAK1 BANF1 BAX BBC3 BCL2 BCL2L1 BCL2L11 BCR BHLHE40 BHLHE41 BIRC3 BIRC5 BMAL1 BMP3 BOC BSPH1 BTK C4A C5AR1 CBFA2T3 CBFB CBL CCDC22 CCL11 CCL13 CCL18 CCL2 CCL22 CCL24 CCL26 CCL5 CCL7 CCR3 CCR4 CD14 CD164 CD19 CD1A CD2 CD207 CD22 CD24 CD28 CD33 CD34 CD36 CD38 CD3D CD4 CD40 CD40LG CD44 CD58 CD63 CD68 CD69 CD7 CD80 CD83 CD86 CD8A CDC42EP3 CEACAM5 CEBPE CFHR1 CHL1 CKAP2 CKB CLCN7 CLEC11A CLEC4A CLEC4C CMA1 CREB1 CREB3L2 CRLF2 CRPPA CSF1 CSF1R CSF2 CSF2RA CSF2RB CSF3 CSF3R CSNK1A1 CTXN2 CXCL12 CXCL8 CXCL9 DBP DDIT3 DIDO1 DNAI1 DNTT DPM1 DUSP14 DYNC1I2 DYNLL1 ECHS1 EFNA2 EGR1 ENPP1 ENPP3 EP300 EPO EPOR EPX ERG ESM1 ETS1 ETV6 EVPL EWSR1 FAS FCAR FCER2 FER FES FGF1 FGF2 FIP1L1 FLT1 FLT3 FN1 FOS FOXP3 FPR3 FSTL1 FUS FUT4 FYN GAB2 GALNT7 GATA1 GATA2 GBA1 GEMIN4 GFAP GMPS GP1BA GP9 GRB10 GRB2 GSN GYPB GYPE GZMB HBG1 HBG2 HCK HDAC9 HEMGN HERPUD1 HGF HINFP HIP1 HLA-DPA1 HLF HLX HMGB2 HOXB4 HPCA HRAS HSD11B2 HSPH1 HTR6 ICAM1 ID1 IDO1 IFNA1 IFNB1 IFNG IFNGR1 IGF2 IL10 IL10RA IL11 IL12B IL12RB1 IL13 IL15 IL18 IL18RAP IL19 IL1A IL1B IL1RN IL2 IL21 IL22 IL27RA IL2RA IL2RB IL2RG IL31 IL31RA IL3RA IL4 IL4R IL5 IL5RA IL6 IL6R IL6ST IL7 IL7R IL9 IL9R INPP5D INS IPO5 IRF1 IRF8 IRS1 IRS2 IRS4 ITGA2B ITGA4 ITGA5 ITGAL ITGAM ITGAV ITGAX ITGB1 ITGB2 ITGB3 ITSN1 JAK1 JAK2 JAK3 JUN JUNB KIT KITLG KL KPNA3 KRAS KRT16 LAIR1 LATS1 LATS2 LCN2 LGSN LIF LIFR LILRA4 LILRB4 LRP5 LRRC23 LRRC4B LY9 LYN MAP2K1 MAPK1 MAPK3 MARCKS MATK MCHR2 MCL1 ME1 MECOM MET MIXL1 MKS1 MLANA MME MOCOS MPL MPO MS4A1 MST1R MT1B MT1F MT1G MT1X MT3 MUSK MYB MYC MYH11 NAAA NACA NAGPA NCAM1 NCKIPSD NCOR1 NCR2 NELFCD NFATC1 NFATC2 NFATC2IP NFATC3 NFE2L1 NFIL3 NFKBIL1 NGF NGFR NPAS2 NPTN NR0B2 NR1D1 NR1D2 NRG2 NTRK1 OAS1 OPN1SW OSM OSMR OSTC PCLAF PDC PDCL PDGFB PDGFRA PDPN PER2 PER3 PF4 PI3 PIBF1 PIK3C2A PIK3CA PIK3CB PIK3CD PIK3R3 PILRB PIM1 PLAU PLPP3 POU2F1 POU3F2 PPBP PRAM1 PRG3 PRKCB PROX1 PRRX2 PSMA7 PTPN11 PTPN3 PTPN6 PTPRC PTPRG RAF1 RBM3 RGMA RHOH RIN1 RNASE2 RNASE3 RORA RORB RORC RPL11 RPL35A RPL5 RPS10 RPS17 RPS19 RPS24 RPS26 RPS6KA2 RPS6KA3 RPS7 RPTOR RSAD2 RUNX1 RUNX1T1 RUNX2 RUNX3 SAMD9L SCD5 SDF2 SDK2 SEC31A SELL SERPINB8 SH2D1A SH3D19 SH3GLB1 SHC1 SHMT2 SLA2 SLC20A1 SLC22A4 SLC25A44 SMG1 SOAT1 SOCS1 SOCS2 SOS1 SPRED1 SPRR1B SPRR2D SPTA1 SRC STAB1 STAT1 STAT3 STAT5A STAT5B STAT6 SUPT20H SYK TACR3 TAF15 TAF4 TAL1 TARDBP TCF3 TCIRG1 TEC TERF1 TFDP1 TFRC TGFA TGFB1 TGFBI THBS4 THPO TLR9 TMCC1 TNF TNFAIP2 TNFRSF10B TNFRSF13C TNFRSF1B TNFSF8 TNK1 TNR TP53 TPO TPSG1 TPT1 TRIM24 TSLP TTC9B TXLNA TXNIP TYK2 UBASH3B USP17L2 USP36 UTS2R VAV1 VDAC1 WDR48 YTHDF2 YY1 ZFPM2 ZHX2 ZNF443 ZNF687 ZNF91

Column: Data_Sheet1.XLSX-Sheet1-il1A
Caption: Click here for additional data file
Genes (488): A2M ACAN ACKR3 ADAMTS4 ADAMTS5 ADRB2 ADRB3 ANKRD1 ANKRD2 APAF1 APBB1 APOD APOE APP APPL1 AREG ARG1 ARID4A ARL14 ASPN ATP6V0A2 B2M BACE1 BCKDHA BCL10 BCL2 BCL2L13 BGLAP BIRC2 BLCAP BTN3A2 C1D C1QTNF5 CALCA CALCB CALCR CAPN1 CARD16 CARD8 CARD9 CASP1 CASP10 CASP14 CASP2 CASP3 CASP5 CASP9 CBLB CCL2 CCL5 CCR2 CCR5 CCR7 CD14 CD2 CD207 CD27 CD28 CD34 CD4 CD40 CD40LG CD44 CD46 CD58 CD59 CD70 CD80 CD86 CD8A CEBPB CEBPD CH25H CHST8 CHUK CKAP2L CNBP CNTF COL2A1 COL9A1 CRH CRP CSF1 CSF2 CSF3 CTLA4 CTSB CXCL1 CXCL10 CXCL11 CXCL12 CXCL13 CXCL2 CXCL3 CXCL8 CXCR2 CXCR3 CYFIP2 CYLD DKK1 DNAJB5 DNTT DPP10 DRD2 DUSP1 DYNC2I2 EDAR EDARADD EDN1 EGF ELANE ELN ENPEP EPO ERAP1 ERC1 EREG ERG ESAM ETV4 FADD FAP FAS FCER1A FCGR2A FGF1 FGF2 FGF7 FGFR1 FGFR2 FLG FLT3 FRZB GAB2 GABRQ GADD45A GADD45B GCFC2 GDF15 GLI2 GPD1L GPR137B GSTO1 HAPLN1 HAX1 HBA1 HDAC3 HEMGN HGF HLA-B HLA-C HLA-DPB1 HLA-DQB1 HLA-DRB1 HMOX2 HPCA HPS5 HSD17B2 HSD17B3 HSP90AB1 ICAM1 ICAM2 ICOS IFIT1 IFIT5 IFNA1 IFNA2 IFNB1 IFNG IFNGR1 IGF1 IGFBP1 IKBKB IKBKE IKBKG IL10 IL10RA IL11 IL12A IL12B IL12RB2 IL13 IL15 IL17A IL17F IL18 IL18BP IL18R1 IL18RAP IL1B IL1R1 IL1R2 IL1RAP IL1RAPL1 IL1RAPL2 IL1RN IL2 IL20 IL23A IL23R IL26 IL2RA IL2RB IL2RG IL3 IL33 IL33R IL36A IL36B IL36G IL36R IL36RN IL37 IL4 IL4R IL5 IL5RA IL6 IL6R IL6ST IL7 IL9 INHBE INS IRAK1 IRAK2 IRAK3 IRAK4 IRF2 IRF3 IRF5 IRF7 ISG15 ITGA6 ITGAL ITGAM ITGAV ITGAX ITGB1 ITGB2 ITGB8 IVL JAK3 JUN KAT5 KDSR KIAA1217 KITLG LAT LAX1 LBP LCN2 LEP LHCGR LIF LIFR LILRB3 LIME1 LPL LRCH1 LTA MALT1 MAP2K3 MAP2K4 MAP2K7 MAP3K1 MAP3K14 MAP3K7 MAPK1 MAPK10 MAPK14 MAPK3 MAPK8 MAPK9 MARK2 MATN3 MEFV MGP MMEL1 MMP1 MMP12 MMP2 MMP3 MMP7 MMP9 MOG MPL MPO MRAP MT1F MTDH MTHFR MYD88 NCKIPSD NCOR1 NCS1 NDN NFKB1 NFKB2 NFKBIA NFKBIB NFKBIE NFKBIL1 NFKBIZ NGF NGFR NKAP NKIRAS1 NKIRAS2 NLRC4 NLRP1 NLRP2 NLRP3 NMRAL1 NOB1 NOD1 NOD2 NOMO1 NOS2 NR2C2 NR3C1 OASL OGFR OLIG3 OPRD1 OPRK1 OPRL1 OPRM1 OSM PADI4 PAG1 PAX8 PCK1 PDGFA PDGFB PDGFRB PDZD2 PELI1 PELI2 PELI3 PIK3CG PIP4K2C PKD2 PKN1 PLA2G1B PLA2G2A PLA2G4A PLAU PLAUR PLPPR4 PMPCB POMC PPM1L PRKACB PRKCQ PRL PSEN1 PSEN2 PTGER1 PTGER2 PTGER3 PTGER4 PTGES2 PTGS1 PTGS2 PTH PTHLH PTPRC PYCARD RAB2B RAB5B RAD50 RASGRP3 RBM14 REL RELA RELB RGMA RIPK1 RIPK2 RNF216 RORC S100A13 SAA1 SAA2 SAA4 SELE SELL SERPINA3 SERPINB5 SERPINE1 SFTPA1 SHARPIN SIAE SIGIRR SIGMAR1 SIT1 SLC26A9 SLC39A14 SLPI SOCS1 SOCS3 SOD2 SORCS1 SP1 SP7 SPINK1 SRSF11 ST6GALNAC5 STAT1 STAT3 STAT6 SYK TAB1 TAB2 TAB3 TAC1 TAOK2 TBX21 TCIM TEC TERT TFPT TFRC TGFA TGFB1 TGFBI THPO TIFA TIMP1 TIRAP TLR1 TLR10 TLR2 TLR3 TLR4 TLR5 TLR6 TLR7 TLR8 TLR9 TMED1 TMPO TNF TNFAIP3 TNFAIP6 TNFRSF10B TNFRSF11A TNFRSF11B TNFRSF13B TNFRSF13C TNFRSF1A TNFRSF1B TNFRSF25 TNFRSF9 TNFSF11 TNFSF13 TNFSF13B TNFSF8 TNIP3 TNK1 TOLLIP TONSL TRA TRADD TRAF1 TRAF2 TRAF6 TRAT1 TXLNA TYK2 UBA52 UBC UBE2D3 UBE2N UBIAD1 UMOD USF2 VCAM1 VDR VEGFA VIP VTN ZBTB1 ZBTB24 ZC3H12A ZNF44 ZNF85

Column: Data_Sheet1.XLSX-Sheet1-NGF
Caption: Click here for additional data file
Genes (491): A2M AATF ACHE ACSL6 ACTG1 ADCYAP1 ADNP ADRA2C ADRB1 ADRB2 AGAP2 AGER AKT1 AKT2 AMY2B AP2A1 AP2A2 AP2B1 AP2M1 AP2S1 APH1A APH1B APLP1 APP APPBP2 ARHGAP32 ARHGAP33 ARHGDIA ARHGEF7 ARTN ASIC3 ATF2 ATF3 ATP1A1 AXL B2M B4GAT1 BANF1 BAX BCL2 BCL2L1 BCL2L11 BCL2L2 BECN1 BEX1 BEX2 BEX3 BEX4 BEX5 BOC BRAF BTG1 BTG2 BTG4 CALB1 CALCA CALCB CALML6 CAMK2B CAMK2G CASP2 CASP3 CASP6 CASP8 CASP9 CAV1 CBFA2T3 CCNA1 CCND1 CD27 CD40 CDC42 CDH2 CDK4 CDK5 CDK5R1 CDKN1A CEBPD CHAT CHGA CHGB CHRM1 CHRM2 CHRM3 CHRM4 CHRNA4 CHRNA7 CHUK CLU CNPY2 CNR1 CNTF CNTFR COL18A1 COL1A1 COL1A2 CREB1 CREBZF CRK CRKL CRMP1 CSK CSNK1A1 CXCR4 CYCS DBH DDC DNAJA3 DNAL4 DNM1 DOCK1 DRGX DUSP1 DUSP2 DUSP6 DUSP7 DYNLT1 DYRK1A DYRK2 E2F1 ECEL1 EDN1 EEF2 EGF EGFR EGLN1 EGLN3 EGR1 EGR2 EGR3 EGR4 ELAVL4 ELMO2 ELP1 ENO2 EP300 EPB41L1 EPS8 F8A2 FAIM FAS FCN2 FEZ1 FGF1 FGF2 FGFR1 FGFR2 FN1 FOS FOSL1 FOSL2 FRK FRS2 FRS3 FSCN1 FSHR FURIN GAB1 GAB2 GAD2 GAL GAN GAP43 GAS7 GDNF GFAP GFRA1 GFRA2 GFRA3 GFRA4 GIPC1 GOLPH3 GPR139 GPR149 GPRASP3 GRB10 GRB2 GRIK1 GSK3A GSK3B HDAC2 HES1 HGF HMOX1 HOMER2 HOXD1 HPSE HRAS HTT IAPP ID1 ID2 ID3 IFRD1 IGF1 IGF2 IKBKB IKBKG IL1A IL1B IL3 IL6 IL6ST IL9 INPPL1 INS INTS6 IRAK1 IRS1 IRS2 ISL1 ISLR2 ISYNA1 IVD JUN JUNB KCTD11 KIDINS220 KITLG KLF7 KLK1 KLK10 KNG1 KPNB1 KRAS LAMA2 LAMB3 LANCL1 LAT LATS1 LATS2 LIF LIFR LINGO1 MAG MAGED1 MAGEH1 MAP1B MAP2 MAP2K1 MAP2K3 MAP3K1 MAPK1 MAPK10 MAPK11 MAPK14 MAPK3 MAPK7 MAPK8 MAPK9 MAPT MARK2 MATK MBP MCAM METRN MFN2 MMP2 MMP3 MMP7 MRPL47 MUC1 MUSK MYC MYCN MYD88 MYLIP NAIP NANOS1 NANOS2 NANOS3 NCAM1 NCOR1 NCSTN NDN NDRG4 NDUFB11 NEDD4L NEFH NEFL NEFM NEUROD1 NF1 NF2 NFATC1 NFKB1 NFKBIA NGFR NHLH2 NLK NOS1 NOS2 NOS3 NPY NR3C1 NR4A1 NR4A2 NRAS NRN1 NRP1 NRTN NSMCE3 NTF4 NTN1 NTRK1 NTRK2 NTRK3 NTS NTSR1 NUDT6 ODC1 OMG OPRD1 OR4C12 OSM OXA1L P2RX2 P2RY2 PA2G4 PCLAF PCSK5 PENK PICK1 PIK3C2A PIK3CA PIK3CB PIK3CD PIK3R1 PIK3R2 PIN1 PKLR PKN1 PLAU PLAUR PLCG1 PLD1 PLEK PLEKHG5 PLG PNMT POMC POU2F2 POU4F1 PRDM2 PRDM4 PRKAR2A PRKCA PRKCE PRKCI PRKCZ PRL PRPH PRUNE2 PSEN1 PSENEN PSPN PTK2B PTPN11 PTPN12 PTPN3 PTPN6 PTPRR PVALB PXN PZP QPCT RAB7A RAC1 RAF1 RALGPS2 RAPGEF1 RASGRF1 RASGRP1 RB1 RBFOX3 RCAN1 RELA REN REST RET RGS19 RHOA RHOB RHOG RIPK2 RIT1 RIT2 RNF213 ROCK1 RPS6KA3 RRAS RTN4R RUSC1 SALL2 SAMD4A SCG2 SCN10A SCN11A SCN4A SCN9A SDK2 SEMA3A SEMA6C SERPINE2 SERPINF1 SERPINI1 SH2B1 SH3GL2 SH3RF1 SHC1 SHC2 SHC3 SKP1 SLC11A2 SLC18A3 SLC2A4RG SLC6A2 SLIT3 SMC2 SMG1 SMPD2 SNAP25 SNCA SOD1 SORCS3 SORT1 SP1 SPACA5 SPEN SPTLC1 SQSTM1 SRC SRF SSH2 STMN2 STT3B SUCLA2 SUPT7L SV2A SYN1 SYP SYT4 TAC1 TERF2IP TFG TFRC TGFA TGFB1 TGFB2 TGFBI TGM5 TH THY1 TMEM35A TNF TNFRSF1B TNFRSF21 TNFRSF9 TNR TOB2 TPM1 TPM3 TRAF6 TRPA1 TRPC3 TRPM7 TRPM8 TRPV1 TSHB TTLL7 TYRO3 TYRP1 UBA52 UBB UBC UBE2L3 UCHL1 UPK2 VAMP4 VDAC1 VEGFA VGF VIP WNT1 YWHAE ZFP36 ZFYVE27 ZHX2 ZNF274 ZNF331 ZNRF1

Column: Data_Sheet1.XLSX-Sheet1-BDNF
Caption: Click here for additional data file
Genes (488): A2M ACHE ADAM17 ADCY8 ADCYAP1 ADORA2A ADRB3 AGRP AKT1 ALDH1A3 ALS2 ANKK1 APLP1 APP AR ARC ARID5A ARPP21 ARTN ASCL1 ATF3 ATOH1 B3GAT1 BAD BAX BCDIN3D BCL2 BCL2L1 BCL2L11 BCL2L2 BEX1 BEX3 BHLHE40 BMAL1 BOC BRINP3 BTBD8 CA4 CADPS CADPS2 CALB1 CALB2 CALCB CAMK1G CAMK2A CAMK2B CAMK2D CAMK2G CAMK4 CAPS2 CARF CASP3 CASP6 CBLN1 CCL28 CCND1 CDC42 CDK4 CDK5 CDKL5 CDKN1A CDNF CELSR2 CH25H CHAT CHRNA2 CHRNA3 CHRNA7 CHRNB2 CLCF1 CNIH3 CNR1 CNTF CNTFR COMT CORT CPE CRB1 CRB3 CREB1 CREB3 CREB3L3 CREB3L4 CREBL2 CREM CRH CRTC1 CRTC2 CRTC3 CT45A6 CTF1 CUX2 CYP46A1 DAOA DAPK1 DBN1 DCTN1 DCX DISC1 DLG4 DLX5 DNMT1 DNTT DOK6 DRD1 DRD2 DRD3 DRD4 DRD5 DTNBP1 DUSP1 DUSP2 DUT DYNLT1 DYRK1A EDA EDNRB EEF2 EEF2K EFNB2 EGF EGFR EGLN2 EGR1 EGR2 EGR3 EHD4 EIF2AK3 ENO2 EPB41L2 EPHA8 EPHB2 EPHB4 EPHX3 EPO ERBB4 ERP44 ESR1 F8A2 FGF1 FGF2 FGF5 FGFR1 FKBP5 FMR1 FOS FRS2 FRS3 FSHB FTO FURIN FYN GABRA1 GABRA2 GABRA3 GABRA4 GABRA5 GABRA6 GABRB1 GABRB2 GABRB3 GABRD GABRE GABRG1 GABRG2 GABRG3 GABRP GABRR1 GABRR2 GABRR3 GAD1 GAD2 GADD45B GAP43 GCNT2 GDNF GFAP GFOD1 GFRA1 GFRA2 GFRA3 GFRA4 GIPC1 GNPDA2 GPR139 GPRC5B GRB2 GRHL3 GRIA1 GRIA2 GRIA3 GRIA4 GRIK1 GRIK2 GRIN1 GRIN2A GRIN2B GRIN2C GRIN2D GRIN3A GRIN3B GRINA GRM1 GRM2 GRM3 GRM4 GRM5 GRM6 GRM7 GRM8 GSK3A GSK3B H1-1 HDAC2 HDAC5 HDAC9 HES1 HGF HMOX1 HOMER2 HRAS HSPB1 HSPB2 HSPB7 HTR1A HTR1B HTR2A HTR4 HTT IFNLR1 IGF1 IGFBP6 IL17A IL1B IL4 IL6ST IMPA2 INHBE IRAK1BP1 ITPR1 IVD JUN JUNB KCNJ9 KCNK18 KCTD15 KDM1B KDR KIDINS220 KIF17 KLF10 LATS1 LATS2 LEP LGR4 LIF LIFR LIMK1 LINGO1 LINGO2 LINGO4 LRFN5 LRRN3 MAG MAGED1 MAOA MAP1B MAP2 MAP2K1 MAPK1 MAPK3 MAPK7 MAPK8 MAPK9 MBP MBTPS1 MC3R MC4R MECP2 METRN MMP3 MMP7 MMUT MTCH2 MXRA5 MYCN NAALADL2 NCAM1 NDN NDOR1 NDUFB11 NEGR1 NEUROD1 NFATC4 NFKB1 NGFR NMS NOS1 NOS1AP NOS3 NOTCH4 NPY NR2E3 NR3C1 NR4A1 NR4A2 NRG1 NRN1 NRTN NTF3 NTF4 NTN1 NTRK1 NTRK2 NTRK3 NTS NTSR1 NUDT6 OMG OR4F3 OXT P2RX4 PALM3 PAPLN PAX6 PCSK5 PCSK6 PDYN PENK PGBD1 PHETA1 PHOX2A PHOX2B PIK3C2A PIK3CA PIK3CB PIK3CD PITX3 PLAT PLG PLVAP POMC POU4F1 POU4F3 PPARGC1A PPP1R1B PPP3CA PPP3CB PPP3CC PPP3R1 PPP3R2 PRKACG PRKCG PRL PRPH PRRG4 PSAPL1 PSEN1 PSIP1 PSPN PTGS2 PTPN11 PVALB PZP RAB3A RAI1 RANBP9 RBFOX1 RBFOX3 RCOR1 RELN REST RET RGS4 RHOA RNASEH2A RPS6KA3 RPS6KA5 RRAD RRS1 RTN4 RTN4R RUNX3 RYR2 RYR3 SCG2 SCN2A SDF4 SDK2 SEC16B SEMA3A SGTB SH2B1 SH3GL2 SH3GLB1 SHC1 SHC2 SHC3 SHH SIK1 SLC12A5 SLC12A6 SLC16A6 SLC16A7 SLC17A7 SLC18A3 SLC1A2 SLC1A3 SLC2A1 SLC2A4 SLC6A2 SLC6A3 SLC6A4 SLC8A3 SLITRK2 SLITRK3 SLITRK4 SLITRK5 SLITRK6 SMG1 SNAP25 SNCA SORCS1 SORL1 SORT1 SP1 SPRY2 SRC SRCIN1 SST STMN2 SUPT7L SYN1 SYN2 SYP SYT4 TAC1 TACR1 TAFA2 TCF4 TERF2IP TGFA TH TIAM1 TMEM179 TMEM18 TMEM35A TMIGD2 TNF TNFRSF1B TNK1 TNR TP53 TPH1 TPH2 TPM1 TPR TRAF6 TRH TRIM32 TRPC1 TRPC3 TRPC4 TRPC5 TRPC6 TRPV1 UCHL1 UCN USF1 USF2 UTP23 VEGFA VGF VIP VPS11 WIPF1 XBP1 ZDHHC17 ZDHHC3 ZDHHC8 ZNF177 ZNF219 ZNF274 ZNF385A ZNF416 ZNF559 ZSCAN21 ZXDC

Column: Data_Sheet1.XLSX-Sheet1-il10
Caption: Click here for additional data file
Genes (482): A2M ABCA1 ADAM33 ADCY10 ADIPOQ ADRB2 AIF1 AKT1 ALB ALDH1A2 APC APOE ARG1 ARPC2 ASB1 ATG16L1 AVIL B2M B3GNT7 BACH2 BAMBI BCL10 BCL2 BCL2L1 BCL2L11 BCL3 BCL7C BCL9L BIRC2 BLCAP BLTP3A BTLA BTNL2 C1QTNF2 C1QTNF6 C5 C5AR1 CARD11 CARD9 CBLB CCL11 CCL13 CCL17 CCL18 CCL19 CCL2 CCL20 CCL22 CCL24 CCL4 CCL5 CCL7 CCL8 CCNY CCR1 CCR2 CCR3 CCR5 CCR6 CCR7 CD14 CD163 CD19 CD1A CD1B CD1C CD1D CD207 CD209 CD27 CD274 CD276 CD28 CD300C CD300E CD4 CD40 CD40LG CD44 CD46 CD5 CD58 CD68 CD69 CD70 CD79A CD80 CD81 CD83 CD86 CD8A CEBPB CIBAR2 CIITA CISH CLEC16A CLEC1A CLEC4M CLEC7A CNTF CNTN3 COL2A1 CORO1A CORT COTL1 CR2 CRP CSF1 CSF2 CSF3 CTLA4 CTSS CX3CR1 CXADR CXCL10 CXCL11 CXCL12 CXCL13 CXCL8 CXCL9 CXCR2 CXCR3 CXCR4 CXCR5 CYFIP2 CYP24A1 DEFB1 DEFB104A DEFB4A DENND1B DNTT EBI3 EDA EDAR ELN ENTR1 EPO ERBB3 ERG F3 FABP4 FAS FASLG FCGR1A FCGR2A FCN2 FOS FOXP3 GADD45B GALNT7 GAPDH GATA3 GDF15 GFI1 GLI2 GPR132 GPT GPT2 GZMB HAVCR1 HAVCR2 HBEGF HDAC11 HEMGN HERC2 HLA-A HLA-DQA1 HLA-DQB1 HLA-DRA HLA-DRB1 HLA-G HMGB1 HMOX1 HNRNPA1 HNRNPD HPCA HRAS HSD17B12 HSPD1 ICAM1 ICAM3 ICOS ICOSLG IDO1 IFNA1 IFNA2 IFNAR1 IFNAR2 IFNB1 IFNG IFNGR1 IFNGR2 IFNK IFNL1 IFNL2 IFNL3 IFNLR1 IGF1 IGF2 IKBKB IL10RA IL10RB IL11 IL12A IL12B IL12RB1 IL12RB2 IL13 IL15 IL16 IL17A IL17D IL18 IL18RAP IL19 IL1A IL1B IL1R1 IL1RAP IL1RN IL2 IL20RA IL20RB IL21 IL22 IL22RA1 IL22RA2 IL23A IL23R IL24 IL27 IL27RA IL2RA IL2RB IL2RG IL3 IL3RA IL4 IL4R IL5 IL6 IL6ST IL7 IL7R IL9 INS INSR IRAK1 IRAK2 IRF3 IRF4 IRF5 IRF8 IRGM ISYNA1 ITFG1 ITGA4 ITGAE ITGAL ITGAM ITGAX ITK JAK1 JAK2 JAK3 KIDINS220 KIR2DL2 KLF4 KLRD1 KLRK1 LAMP3 LAT LAT2 LAX1 LBP LCN2 LEP LIF LIFR LILRA2 LILRA3 LILRB1 LILRB2 LILRB4 LIME1 LOX LTA LTA4H LTB LTB4R LY75 LYST MADCAM1 MAEL MAFA MALT1 MAP3K8 MAPK1 MAPK14 MAPK3 MAPK8 MBP MICA MIF MLLT1 MLN MMEL1 MMP1 MMP2 MMP9 MOG MPO MRAP MRC1 MSR1 MTDH MYD88 MYH6 MYH7 NANOS2 NCAPG2 NCR1 NCR3 NELFCD NFATC2 NFKB1 NFKB2 NFKBIA NFKBIB NFKBID NLRP3 NOD1 NOD2 NOS2 NRG1 OLR1 OSM OSTC OTUD5 PAG1 PDCD1 PDCD1LG2 PDE4A PDLIM7 PIBF1 PIK3CG PKD2L1 PPARGC1A PRDM1 PRDM2 PRF1 PTGDR PTGDR2 PTGS1 PTGS2 PTPN2 PTPN22 PTPRC RAB5B RAG1 RAG2 REG1A RELA RELB RNF186 RORC RPAP2 S100A7 SAA1 SAA2 SAA4 SCGB3A2 SELE SELL SELP SERPINA3 SERPINB1 SERPINB10 SERPINB11 SERPINB12 SERPINB13 SERPINB2 SERPINB3 SERPINB4 SERPINB5 SERPINB6 SERPINB7 SERPINB8 SERPINB9 SERPINF1 SETBP1 SH2D1A SHARPIN SIT1 SLAMF1 SLC11A1 SLC44A1 SLPI SMAD4 SOCS1 SOCS2 SOCS3 SPG7 SPINK1 SPP1 STAT1 STAT2 STAT3 STAT4 STAT5A STAT6 SUPT20H TAGAP TAP1 TBCE TBK1 TBX21 TCN1 TEAD1 TGFB1 TGFB2 TGFBI THNSL2 TIGIT TIMP1 TIRAP TLR1 TLR10 TLR2 TLR3 TLR4 TLR5 TLR6 TLR7 TLR8 TLR9 TMEFF1 TNF TNFAIP3 TNFRSF13B TNFRSF13C TNFRSF18 TNFRSF1A TNFRSF1B TNFRSF4 TNFRSF8 TNFRSF9 TNFSF10 TNFSF11 TNFSF13 TNFSF13B TNFSF15 TNFSF18 TNFSF4 TNFSF9 TNIP3 TONSL TRA TRAF1 TRAF2 TRAF3 TRAF6 TRAT1 TREM2 TRIM15 TSC22D3 TSPO TXLNA TYK2 UBASH3B VCAM1 VDR VEGFA VIL1 VTCN1 WDR48 WT1 XCL1 ZAP70 ZBP1 ZBTB32 ZNF350

Column: Data_Sheet1.XLSX-Sheet1-CNTF
Caption: Click here for additional data file
Genes (472): ABCA1 ABCA4 ACACA ADAM17 ADCYAP1 ADCYAP1R1 ADRB2 ADSL AGRP AKT1 ALS2 ANG ANK1 ANKRD23 APBB1 APC APOE ARPP21 ARR3 ARTN ASCL1 ASIP ATF4 ATXN2 AXIN1 AXIN2 BANF1 BBS2 BBS4 BCL11B BCL2 BCL2L11 BDNF BEX3 BHLHE22 BIK BIRC5 BTG3 BTK C1QTNF5 C8B CACNA1D CALCB CARTPT CASP1 CASP3 CAVIN1 CBLN1 CCK CCL4 CCN4 CCNB1 CCNK CCR5 CD4 CD40 CD58 CD6 CD80 CD86 CDC37L1 CDC42BPA CDK5 CDKN1A CDKN1B CDNF CEBPB CHAT CHPF CHRM1 CHRM2 CHRM3 CHRM4 CHRNA3 CHRNA4 CHRNB4 CIITA CISH CLC CLCF1 CLEC16A CLN8 CNP CNR1 CNTFR CNTN1 CNTN2 CNTN6 CPA1 CRLF1 CRP CRX CRYAB CSF3 CSF3R CSK CSPG4 CST3 CTF1 CTNNB1 CTXN2 CWC15 CXCL10 CYBB DCTN1 DCTN2 DKK1 DKK2 DLL3 DLL4 DNMT1 DPYSL3 DTX1 DUSP6 EBI3 EDN3 EDNRB EFNB1 EGF EGLN1 EGR2 EIF3E ENO2 ERBB4 EXT1 EXT2 FABP5 FAIM FGF1 FGF13 FGF17 FGF18 FGF2 FGF20 FGF22 FGF5 FGFR1 FGFR2 FGGY FIG4 FLT4 FOLH1 FOS FOSL2 FRS2 FRZB FTO FUS GALC GALT GAP43 GDF2 GDNF GFAP GFRA1 GHR GJB1 GLI1 GLI3 GPC5 GPS2 GPX7 GRIA2 GSK3A GSK3B GSX2 H2BC21 HBG1 HBG2 HDAC3 HDAC4 HDLBP HES1 HES5 HEY1 HGS HIF1A HLA-C HLA-DQA1 HLA-DQB1 HLA-DRA HLA-DRB1 HLA-DRB5 HOXB4 HRAS HTR1F ICA1 ICAM1 IFNAR1 IFNAR2 IFNG IGBP1 IGF1 IGF2 IGFBP1 IGFBP2 IGFBP3 IL10 IL11 IL11RA IL12A IL12B IL12RB1 IL13 IL13RA1 IL17A IL17D IL18 IL1A IL1B IL23A IL27 IL27RA IL5 IL5RA IL6 IL6R IL6ST IL7 IL7R INHBE INS IRF8 IRS2 ISYNA1 ITGA4 JAG1 JAG2 JAK1 JAK2 JAK3 JUN JUNB KAT5 KCNA1 KCNA6 KIFAP3 KITLG KLC1 KLF4 LBP LCN2 LEP LEPR LEPROT LFNG LIF LIFR LOX LPO LRP6 LTB4R MADCAM1 MAP2 MAP2K5 MAP3K5 MAPK1 MAPK3 MBP MC1R MC3R MC4R MC5R MESP2 METRN METTL1 MGAT5 MKKS MOG MPO MPZ MSTN MYCN MYF5 MYH4 MYOD1 NCOR1 NCOR2 NDOR1 NEFL NEUROD6 NEUROG2 NF2 NFATC4 NGF NGFR NKD1 NKX6-2 NLK NOTCH1 NOTCH2 NOTCH3 NOTCH4 NOX1 NPM1 NPY NPY1R NPY2R NR2C2 NRARP NRF1 NRG1 NRTN NTF3 NTF4 NTRK1 NTRK2 NTRK3 OLIG1 OLIG2 OPTN OSM OSMR OTX1 PAX3 PDCD1 PDE6B PDGFB PDGFRA PDGFRB PDIA3 PDX1 PHOX2A PIAS3 PIN1 PLA2G1B PLCXD1 PLCXD2 PLCXD3 PLP1 PMP22 POFUT1 POMC PON1 PON2 POU5F1 PPARGC1A PPP1R1B PPP1R3C PRAM1 PRCD PRL PRLR PRPH PRPH2 PSEN2 PSIP1 PSPN PTGS2 PTPN11 PTPN3 PTPN6 PTPRC PVALB PYY RAG2 RAN RARA RARB RARG RARS1 RBFOX3 RBP1 RBPJ RCC1 RCVRN REL REST RET REX1BD RHO RHOA RNF130 ROCK1 RP2 RPGR RPGRIP1 RPS6KA3 RPS6KB1 RTN4 SAA1 SAA2 SAA4 SATB2 SCD SERPINF1 SETX SFTPB SH2B1 SHBG SLAMF7 SLC14A1 SLC18A3 SLC1A1 SLC1A3 SLC6A2 SLC6A8 SLIT1 SLITRK1 SLITRK2 SLITRK5 SLITRK6 SMAD1 SMAD3 SMN1 SMN2 SNCA SOAT1 SOCS1 SOCS2 SOCS3 SOD1 SOD2 SORT1 SOX10 SOX9 SP1 SP7 SPINK1 SPRY2 SREBF1 SST STAT1 STAT2 STAT3 STAT5A STAT5B STAT6 STK16 STMN4 SUCLA2 TARDBP TBCE TBL1XR1 TFAM TFF1 TFF3 TGFA TGFB1 TGFB2 TH TMCC1 TMEFF2 TNF TNFRSF19 TPM1 TRIM10 TRIM15 TRIM26 TRIO TTC9B TWIST1 TYK2 TYR TYRP1 UBB UBE2I UCN UCP1 UNC13A VAPB VCAM1 VDR VEGFA VIP VSX2 WNT5A WNT8B XPO1 ZBTB16 ZBTB7A ZFP36

Column: Data_Sheet1.XLSX-Sheet1-CTF1
Caption: Click here for additional data file
Genes (239): ADAM10 AGT AKT1 ALS2 ANG APOC2 APOE ARG1 ARHGEF7 ATXN2 BAD BDNF BLVRB CAMK1 CAMK4 CARM1 CASP1 CASP3 CBFA2T2 CCL2 CCN4 CCNK CCNT1 CCNT2 CD48 CD5L CDH2 CDK5 CDK9 CDKN1A CEBPB CEBPD CEBPZ CHAT CHRNA3 CHRNA4 CHRNB4 CISH CLC CLCF1 CLN8 CNTF CNTFR CNTN3 COL1A2 CREB1 CRLF1 CSF3R CST7 CTXN2 CYBA CYBB DCTN1 DCTN2 DDX20 DKC1 EDN1 EIF2B5 ELAVL1 FASLG FBLL1 FGF1 FGF20 FGGY FIG4 FKBP4 FMR1 FOXM1 FST FUS FXYD5 GATA4 GCH1 GDNF GEMIN4 GEMIN5 GEMIN6 GFAP GRIA2 H2AZ1 HDAC4 HNF1B IGBP1 IGF1 IGFBP1 IL11 IL11RA IL17D IL1A IL27 IL31 IL5RA IL6 IL6R IL6ST ISL1 ISYNA1 JAK1 JAK2 JAK3 KHSRP KIFAP3 KLC1 KPNB1 KTN1 LBP LCN2 LEMD3 LGALS4 LIF LIFR LRP5 LRP6 LSM2 MAP2K1 MAP2K5 MAP3K14 MAP3K5 MAPK14 MAPK3 MAPK7 MC5R MFGE8 MMP10 MSTN MYH11 MYH6 MYH7 MYL2 MYLK NAIP NCF2 NCR3 NEFH NEFL NEFM NF1 NFIA NFIB NFIC NFIX NFKB1 NGF NISCH NKX2-5 NLK NOLC1 NOX1 NOX4 NPC2 NPM1 NPPA NPPB NRTN NTF3 NUCLEOLIN OPTN OSM OSMR PCBP1 PGK2 PHAX PIK3C2A PIK3CA PIK3CB PIK3CD PLCXD1 PLCXD2 PLCXD3 PLS3 PON1 PON2 PRDX3 PRPH PSEN1 PTGS2 PTPN11 PTPN3 RALA RALGDS RELA RGL3 RMC1 RNF130 ROBO1 RPS6 RTN4 RYR2 SAA1 SAA2 SAA4 SCARB1 SEMA6A SETX SLC1A1 SLC22A12 SLC6A8 SMAD7 SMG1 SMN1 SMN2 SNCA SNRPB SNRPD1 SNRPD3 SNUPN SOCS1 SOCS3 SOD1 SOD2 SOST SP1 SPINK1 STAT1 STAT3 STAT5A STS SUPT20H SV2A SYNCRIP SYP TAF7 TAGLN TARDBP TBCE TMCC1 TTC9B TYK2 UBA52 UBB UCN UNC13A VAPB VEGFA VIP WNT5A XPO1 YY1 ZPR1

Column: Data_Sheet1.XLSX-Sheet1-IFNA1
Caption: Click here for additional data file
Genes (480): ABCB1 ADAR ADARB1 ADCY10 AFP AIRE AP3M2 APCS APOB APOBEC3F APOBEC3G APOH AQP5 ARHGEF7 ARID2 ATG101 AZI2 B2M B3GAT1 B3GNT3 BABAM1 BAK1 BCL2L1 BCR BIRC3 BMP2 BPY2 C3AR1 C4A C4B CALCR CASP3 CASR CAVIN2 CCL17 CCL2 CCL22 CCL3 CCL4 CCL5 CCL7 CCND2 CCNG1 CCR1 CCR2 CCR3 CCR5 CCR7 CD14 CD19 CD1A CD1D CD207 CD226 CD27 CD274 CD28 CD33 CD34 CD38 CD4 CD40 CD40LG CD58 CD69 CD70 CD79A CD80 CD81 CD83 CD86 CD8A CDK14 CDKL2 CDKN1A CDKN1B CEMIP2 CHKA CHUK CIITA CISH CLEC4C CLTC CNTN3 COL1A2 CR2 CREBBP CRHR1 CRISPLD2 CRKL CSF1 CSF2 CSF3 CSF3R CSRP2 CSTF2 CTXN2 CXCL10 CXCL11 CXCL8 CXCL9 CXCR3 CXCR4 CYFIP2 CYS1 DFFA DFFB DHX36 DHX58 DNASE1 DNASE2 DPYD E2F1 EBI3 EGFR EGR1 EIF2AK2 EIF2S1 EIF4EBP1 ENPEP EP300 EPCAM EPSTI1 ERG EVPL EXOC2 FADD FAS FASLG FCER2 FCGR2A FCGR2B FER FGF18 FGF2 FGL2 FLT3 FOS FOXK2 FOXP3 GART GATA3 GBP1 GBP3 GGNBP2 GLI2 GPR183 GPT GPT2 GRB10 GRHPR GRIK1 GZMA GZMB GZMH GZMK GZMM HBE1 HIF1A HIVEP3 HLA-A HLA-G HMOX2 HOOK3 ICAM1 ICAM3 IDO1 IFI16 IFI27 IFI44 IFI44L IFI6 IFIH1 IFIT1 IFIT2 IFIT3 IFIT5 IFITM1 IFITM2 IFITM3 IFNAR1 IFNAR2 IFNG IFNGR1 IFNGR2 IFNL1 IFNL2 IFNL3 IFNLR1 IGBP1 IGDCC4 IGFBP3 IGIP IKBKB IKBKE IKZF1 IKZF3 IL10 IL10RA IL10RB IL12A IL12B IL12RB1 IL12RB2 IL13 IL15 IL17A IL17D IL17F IL17RC IL18 IL18BP IL18R1 IL18RAP IL1A IL1B IL1R1 IL1RN IL2 IL21 IL21R IL22 IL22RA1 IL23A IL23R IL26 IL27 IL27RA IL2RA IL2RB IL2RG IL3 IL3RA IL4 IL4R IL5 IL6 IL6R IL7 IL7R IL9 INPP5D IRAK1 IRAK4 IRF1 IRF2 IRF3 IRF4 IRF5 IRF6 IRF7 IRF8 IRF9 IRGM ISG15 ISG20 ISYNA1 ITGA4 ITGAM ITGAX ITGB8 ITPR3 JAK1 JAK2 JAK3 KLHL20 KLRC1 KLRK1 KRT8 LAMP3 LARP6 LIF LILRB2 LILRB4 LMO2 LY6E LY75 MAGEA12 MAGEA3 MAP3K8 MAPKAPK2 MAPKAPK3 MAVS MICA MLANA MLXIPL MMP12 MMP21 MMP28 MNDA MOG MS4A1 MT2A MTAP MTOR MX1 MX2 MYC MYD88 MYOD1 NANOS1 NANOS2 NANOS3 NCAM1 NCKIPSD NCR1 NCR2 NCR3 NDC80 NECTIN1 NELFCD NFKB1 NFKB2 NFKBIA NFKBIB NKG7 NLRC5 NLRP5 NLRX1 NOD2 NOS1 NOS2 NOS3 NRP1 OAS1 OAS2 OAS3 OASL OGFR OPRD1 OPRK1 OPRL1 OPRM1 OSM OSTC OXTR P2RX2 PAK3 PARP9 PBRM1 PDC PDLIM5 PHRF1 PIAS1 PIM1 PIM2 PLSCR1 PMEL PML PRKCA PRMT1 PRTN3 PSMB8 PSME1 PSME2 PTGS2 PTH PTH1R PTHLH PTPN11 PTPN6 PTPRC PTRH1 PXK RACK1 RAG2 RAPGEF1 RBMS1 REL RELA RELB RIGI RMC1 RNASEL RNF112 RNF213 RORC RSAD2 RTP3 S1PR3 SAMD9 SAMHD1 SART3 SELL SERPINB3 SERPINB6 SERPINB8 SERPINB9 SFN SH2D3A SIGLEC1 SIGMAR1 SLAMF1 SLC39A14 SMARCA2 SOAT1 SOCS1 SOCS3 SOCS7 SOS1 SP100 SPECC1L SPI1 SSR2 STAT1 STAT2 STAT3 STAT4 STAT5A STAT5B STAT6 STING1 STOML1 STX17 SUPT20H TANK TAP1 TBCE TBK1 TBX21 TCHH TFPI2 TGFB1 TGFBI THAP12 TICAM1 TIGD7 TLE3 TLR1 TLR10 TLR2 TLR3 TLR4 TLR5 TLR6 TLR7 TLR8 TLR9 TMCC1 TMEM132D TMEM80 TNF TNFRSF10B TNFRSF10D TNFRSF11A TNFRSF11B TNFRSF13B TNFRSF1A TNFRSF25 TNFRSF4 TNFSF10 TNFSF11 TNFSF13 TNFSF13B TNFSF4 TNIP3 TOR3A TP53 TPBG TRADD TRAF2 TRAF3 TRAF6 TREX1 TRIM52 TSPYL2 TTC9B TYK2 TYMP UBA7 UBASH3B UBE2D1 UNC93B1 USP18 VIPR1 WAC WDR48 XAF1 YY1AP1 ZC3HAV1
